Paper: PMC9471675
Source: Rummagene, which extracts columns of genes from supplementary tables. Genes are given as human symbols even where the study used another organism, and not in the table's order.

Column: DataSheet_1.docx-4-feature1_change
Caption: to be expressed in adipocyte-derived extracellular vesicles, were included in the custom panel ( **Supplementary Table ST2**)  Click here for additional data file
Genes (5): RAF1, BAX, BCL2, YBX1, CCND1

Column: DataSheet_1.docx-4-feature2_change
Caption: to be expressed in adipocyte-derived extracellular vesicles, were included in the custom panel ( **Supplementary Table ST2**)  Click here for additional data file
Genes (5): RAF1, CCND1, E2F3, BAX, BCL2
